Paper: PMC12105683
Source: Rummagene, which extracts columns of genes from supplementary tables. Genes are given as human symbols even where the study used another organism, and not in the table's order.

Column: CPZ1-5-0.nxml-Table_3-Targeting_antigen
Genes (8): CNIH2, GRIA1, GRIA3, GRIN3A, GRIA2, GRIN2A, GRIN1, GRIN2D

Column: CPZ1-5-0-s001.pdf-0-Antigen
Genes (7): GRIA2, GRIN1, GRIN2A, GRIN2D, GRIN3A, GRIA1, GRIA3
